Source: Rummagene, which extracts columns of genes from supplementary tables. Genes are given as human symbols even where the study used another organism, and not in the table's order.

Genes (15): GAPDH, P2RX1, P2RX2, P2RX3, P2RX4, P2RX5, P2RX6, P2RX7, P2RY1, P2RY11, P2RY12, P2RY14, P2RY2, P2RY4, P2RY6
Column: v1.xml-Table_1-Gene

Paper: PMC5493489
